Paper: PMC12831279 (part 1 of 2)
Source: Rummagene, which extracts columns of genes from supplementary tables. Genes are given as human symbols even where the study used another organism, and not in the table's order.

Column: 12864_2025_12388_MOESM1_ESM.xlsx-Detailed_Descriptions-Table_1S_Summary_of_Gene_Ommission_Errors
Genes (21): SPEM3, PDCD2, ERLIN1, IL1RN, PCDHB16, IL36G, PSD4, PCDHB3, IL36B, PLAAT4, CLDN34, OR8K3, PCDHB10, CHAMP1, OR8J3, IL38, OR8J2, NLGN2, IL36RN, SPEM1, IL36A

Column: 12864_2025_12388_MOESM1_ESM.xlsx-Detailed_Descriptions-Unnamed_1
Genes (15): PCDHB16, SPEM1, OR8J3, OR8K3, IL36A, PCDHB10, IL36RN, PCDHB3, IL38, IL36G, CHAMP1, OR8J2, NLGN2, PSD4, SPEM3

Column: 12864_2025_12388_MOESM1_ESM.xlsx-Detailed_Descriptions-Unnamed_2
Genes (196): TMEM210, RNF224, BLK, FDFT1, SYDE1, FCRLA, BDKRB2, ZMYM3, ACKR4, OR10A5, NSMF, CSN2, PTEN, SKA2, ETV5, RNF208, CHST8, CXorf65, EHMT1, GPR35, OR7G3, UGT2B4, ACAD11, AK7, LRATD1, C11orf91, TRIM37, FCGR2A, LRRC26, MUC16, HACL2, NDOR1, OR6A2, C18orf32, UGT2A3, CTSB, ZMYND19, OLFML2B, UGT2A2, HBB, EPHX3, ODAM, NUDT4, CDC25A, DSC1, WDR5B, AMER3, SH2D1B, BRD4, AQP12B, RAB23, FOXO4, SCAP, IL33R, PLAAT4, ZNF391, TMEM203, SMARCC1, UBA5, BAG2, HBA2, H2AC16, DGKG, DHX30, ZNF215, NOTCH3, OR6B2, SSNA1, GPR148, PRR27, CSPG5, DEFB136, OR1M1, DUSP28, OR7G1, IL2RG, ATG2B, COPS9, IL18R1, C11orf98, SULT1E1, ZNF451, MED12, DSC3, CTSV, BDKRB1, ZNF782, HABP4, DNAJC13, OR2D2, OR10A4, HBA1, FCGR3A, NELFB, SPATA46, BEND6, GPI, LIPG, NEIL2, ITGB1BP2, HLX, EXD3, NRARP, FAM162A, EEA1, OR2D3, IL18RAP, LSM14A, FBXO3, OR5M11, FDCSP, DUSP12, CD59, TAAR6, CDC14B, STATH, CAPN10, COPB1, ELP6, ATF6, GJB1, OTOS, GPC1, PPP3CB, TOR4A, PPM1E, MRPL42, ANAPC2, SLC67A2, ACP3, ZNF510, KCTD15, DSC2, CFC1B, TUBB4B, PRR11, OR2B6, UGT2B17, SLC9A2, OR7D2, MARK1, RNPEPL1, MYRF, TPRN, CSN3, C1orf226, DPH7, VRK1, NPHP3, UBE2NL, MIX23, POU3F3, GARRE1, NOS1AP, ENTPD8, FCGR2B, HSPA6, C1orf115, FAM167A, SLC6A13, MAP4, GSKIP, PSMA1, LILRA6, NONO, KIAA1549L, CACNA1B, TRA2B, MTARC2, MTARC1, WTIP, H4C11, SLC34A3, IL36R, PDCD2L, MAP4K3, SLC9A4, FLG2, UGT2A1, ZNF184, UBA2, H4C12, ZNF367, PAPOLA, GATA4, CSN1S1, SULT1B1, MTMR9, PRXL2C, FCRLB, OR10A2, CYSRT1, ARRDC1, KIF1A, MCHR2, ACAA2

Column: 12864_2025_12388_MOESM2_ESM.xlsx-Sheet1-Table_2S_Analysis_of_Proteins_of_Extreme_Size
Genes (340): SHANK1, DNAH10, ABCA4, MTOR, DSCAML1, FLG, LAMA2, CACNA1H, ATR, ASCC3, DNAH8, SYNE2, PLEC, CIC, GON4L, ATM, NIPBL, FCGBP, PI4KA, ROS1, USP24, ZNF407, PIKFYVE, PIEZO1, CHD7, DOP1A, GTF3C1, MDN1, VPS13B, DMXL1, PRR14L, HIVEP1, CHD6, AGRN, HERC1, ATRX, ASPM, ARMCX4, PRUNE2, NEB, KMT2D, TDRD6, NAV3, NACAD, HUWE1, FANCM, DNHD1, RNF213, ZFYVE26, ANKRD17, KMT2A, CAD, CSMD3, CSPG4, EP300, MAST4, MYH14, SPG11, DNAH5, DYSF, ABCA12, ITPR1, TTN, BRWD1, GCN1, PRRC2C, SPTBN2, KMT2B, HIVEP2, COL6A6, MED12L, NUMA1, UBR5, FN1, SEC16A, PRPF8, NIN, HSPG2, USP9X, ITPR3, SPTBN4, SON, HYDIN, ARHGAP32, LAMA3, INTS1, PCM1, DCHS1, NCOR2, ANKRD11, URB1, PRRC2A, TLN1, TRRAP, COL12A1, KALRN, BRCA2, DIDO1, PCNT, USH2A, ZNF318, UTRN, VPS13D, CABIN1, CACNA1B, MYO15B, CUBN, SYNE1, ABCA2, MUC5B, LRP1, CACNA1E, HECTD1, DOCK11, PKD1L2, BPTF, NOTCH1, ACACB, OBSCN, LOC400499, ZNF292, RYR2, MUC4, DNAH9, SPTBN5, PTPRB, AKAP9, FSIP2, SETD2, PCLO, AHCTF1, HECTD4, FREM1, CELSR1, ANKHD1, RANBP2, LRP1B, F5, ZFHX3, DOP1B, DNAH3, LYST, CEP295, EPPK1, COL7A1, ACAN, LRTM3, DNAJC13, DOCK6, BLTP2, CACNA1I, NBEAL2, RYR3, NOTCH2, KNL1, CPLANE1, FBN1, NCOA6, FAT2, ANKHD1-EIF4EBP3, CRYBG1, ANK2, WDFY4, KMT2C, GPR179, ZFHX4, DOCK10, KAT6B, CSMD2, TNXB, SPTBN1, FAT3, ANKRD12, UBR4, CSMD1, PDZD2, ANK3, HRNR, NBEAL1, DMXL2, PTPRQ, PRRC2B, JMJD1C, ACACA, AKAP6, MUC2, SPTAN1, TENM1, FRY, BDP1, VPS13A, BIRC6, HERC2, MPDZ, GOLGB1, MKI67, SPEG, CEP250, CACNA1A, AHNAK2, PLXNB1, PRR12, LAMA1, TNC, SPEN, BLTP1, MYO10, ZFHX2, USP9Y, ALMS1, PDE4DIP, AKAP13, MED13L, DNAH2, TRIO, NCOR1, WDFY3, VPS13C, RYR1, MYH10, TENM2, PKHD1L1, MAP1B, AHNAK, CIT, SETX, EYS, WNK1, SPAG17, USP34, FAT1, TLN2, DCHS2, DMD, PRKDC, ABCA1, BSN, HEATR5A, ABCA7, DOCK8, ARID1A, SORL1, SNRNP200, PCNX1, CEP350, FRAS1, TNRC18, ITPR2, SDK1, ASH1L, TEP1, MYO18A, APOB, ATG2B, REV3L, MED13, ADGRV1, NF1, NSD1, ZNF469, NAV1, DNAH11, CRYBG3, FLNA, FLG2, CFAP54, LRBA, HELZ2, HIVEP3, FBN3, STAB1, ARFGEF3, STAB2, CFAP46, DNAH17, DNAH12, SDK2, CEP192, MYOF, NUP214, MYO9A, COL6A3, MXRA5, IGF2R, HMCN2, NOTCH3, CHD9, HMCN1, CELSR2, XIRP2, COL6A5, FASN, VCAN, BOD1L1, MDC1, CACNA1C, ABCA13, EPG5, DNAH7, FRYL, ZZEF1, DNAH6, DOCK7, HTT, TENM4, ARHGEF17, SMG1, FLNB, MUC6, POLE, CACNA1D, LAMA5, PTPN13, USF3, MED12, TRPM6, FBN2, MUC19, MALRD1, DST, LRRK2, LRP2, GOLGA4, MYCBP2, FAT4, DYNC1H1, SRRM2, TRANK1, CREBBP, SACS, F8, UNC79, MYO9B, MGA, DNAH14, DYNC2H1, CFAP47, MUC5AC, MACF1, RIF1

Column: 12864_2025_12388_MOESM3_ESM.xlsx-Gene_Present_but_not_Annotated-Table_3S_Status_of_KRTAP_and_LCE_Genes_in_the_3_Pig_Genomes
Genes (77): KRTAP12-2, KRTAP5-1, KRTAP19-4, KRTAP6-3, LOC100996750, KRTAP22-1, KRTAP4-1, KRTAP21-3, SCYGR8, KRTAP10-3, KRTAP21-2, KRTAP19-3, KRTAP10-12, LCE6A, KRTAP1-1, KRTAP3-2, KRTAP2-3, KRTAP9-3, KRTAP20-3, KRTAP4-7, KRTAP13-1, KRTAP21-1, KRTAP11-1, KRTAP1-4, KRTAP26-1, KRTAP5-4, LCE1A, KRTAP5-6, KRTAP27-1, LOC647264, LOC112267897, LCE1E, LCE1D, KRTAP9-2, KRTAP13-3, KRTAP16-1, KRTAP1-3, LCE1F, LCE7A, KRTAP20-2, KRTAP19-5, LCE3D, KRTAP10-8, KRTAP6-1, SCYGR4, KRTAP29-1, KRTAP17-1, KRTAP6-2, KRTAP5-5, KRTAP5-10, KRTAP5-2, KRTAP15-1, KRTAP7-1, KRTAP13-2, KRTAP19-2, KRTAP5-8, LCE2A, KRTAP1-5, KRTAP9-7, LCE3C, KRTAP12-1, KRTAP5-3, KRTAP10-7, KRTAP13-4, KRTAP25-1, KRTAP3-3, LCE4A, KRTAP2-4, KRTAP9-4, KRTAP4-5, KRTAP4-8, LCE2B, LCE1B, KRTAP3-1, KRTAP8-1, SCYGR6, LCE3B

Column: 12864_2025_12388_MOESM5_ESM.xlsx-Sheet1-Table_5S_Summary_of_Build_Errors_in_Selenoprotein_Genes
Genes (25): SELENOF, DIO3, TXNRD3, SELENOH, SELENOI, SELENOK, SELENOV, SELENOM, MSRB1, GPX1, TXNRD2, SEPHS2, SELENOP, GPX6, SELENOW, DIO2, GPX4, DIO1, SELENOS, SELENOT, TXNRD1, GPX2, SELENON, SELENOO, GPX3

Column: 12864_2025_12388_MOESM6_ESM.xlsx-Gene_Present_but_not_Annotated-Table_6S_Status_of_Mucin_Genes_in_the_3_Pig_Genomes
Genes (20): CD164, MUC13, MUC19, MUC6, MUC12, MUC3A, MUC4, MUCL3, EMCN, MUC17, MUC5B, MUC16, MCAM, MUC21, MUC7, MUC2, MUC1, MUC15, MUC20, MUC5AC

Column: 12864_2025_12388_MOESM7_ESM.xlsx-Sheet1-Table_7S_Status_of_Protocadherin_Genes_in_the_3_Pig_Genomes
Genes (69): PCDHGA11, PCDHB6, PCDHGC4, PCDHB3, PCDHAC1, PCDHA11, PCDHGB1, PCDHGA4, PCDHA8, PCDHA4, PCDHGA6, PCDHA12, PCDH11Y, PCDHB13, PCDHB8, PCDHB16, PCDHB10, PCDH10, PCDHA2, PCDH18, PCDH7, PCDHGA10, LAMA3, PCDHB12, PCDHGB4, PCDHB5, PCDHA10, PCDH15, PCDHGC3, PCDH1, PCDHA13, PCDHB7, PCDH20, PCDHGB5, PCDH12, PCDHB14, PCDHGB6, PCDHB2, PCDHGA1, PCDHGB7, PCDHA1, PCDHB9, PCDHGA7, PCDHGA9, PCDH11X, PCDHA9, PCDHGB3, PCDHGA2, PCDHGA12, PCDHB1, PCDH17, PCDHB4, PCDHB15, PCDHGB2, PCDH19, PCDHB11, DCHS2, PCDH9, PCDHAC2, DCHS1, PCDHA3, PCDH8, PCDHGA8, PCDHGA5, PCDHA7, PCDHGA3, PCDHA5, PCDHGC5, PCDHA6

Column: 12864_2025_12388_MOESM9_ESM.xlsx-Sheet1-Table_9S_Microproteins
Genes (92): FXYD4, SMIM33, SMIM13, SPAAR, C11orf98, SMIM15, FXYD1, SMIM23, MSMP, ARLN, STMP1, SMIM22, SMIM19, SMIM20, SMIM10, SLN, SMIM24, FXYD7, SMIM28, SMIM34, APELA, FAM237B, MUSTN1, NBDY, ERLN, UQCC6, SMIM47, UQCC4, SMIM10L2B, TUG1, TOMM5, PIGBOS1, SMPX, SMIM12, SMIM44, ATP5ME, CRCT1, SMIM8, SMIM11, FXYD6, SMIM40, SMIM5, MIURF, TMSB10, ID1, SMIM18, STRIT1, SMIM29, TMEM238L, UMAD1, SMIM17, MZT1, SMIM26, LYRM2, CRIPT, LAMTOR4, SMIM31, SMIM41, SMIM10L2A, SMIM10L3, SMIM36, SMIM7, LYRM4, SMIM38, SMIM42, SMIM45, TZMP1, MLDHR, FXYD2, SMIM46, LOC128125817, SMIM10L1, SMIM30, SMIM21, SMIM3, SMIM14, SMIM35, SMIM39, ETDA, NCBP2AS2, SMIM43, PET117, APLN, UQCC3, MYMX, CYREN, LOC128706665, MRLN, SMIM9, FXYD3, SMIM32, SMIM1

Column: 12864_2025_12388_MOESM10_ESM.xlsx-Total_Protein_TP-1024_elements_included_exclusively_in_Human_0_0_1_ortholog
Genes (955): ARMCX5-GPRASP2, SLURP2, GOLGA6C, CCL15, NBPF20, TRIM22, KRTAP12-4, USP17L7, SCYGR5, SIGLEC9, TBC1D26, LOC128966595, KLRC4, ZNF761, TSPYL6, PCDHB14, FAM25G, ZNF493, PLAAT2, RPS4Y2, PRR20B, CLEC4M, SPATA31A5, NUTM2B, DCANP1, SIGLEC7, S100P, SPDYE12, DCD, CLTCL1, BTN3A3, SERPINA2, GOLGA6L22, ERVFC1, LOC124908978, SPATA31A7, ZNF430, KIR2DL4, SEMG2, ZNF700, ZNF561, FAM90A10, ZNF680, NUTM2D, AKR1B15, CYP2C9, ZNF85, FGFBP2, ZNF525, KRTAP19-6, KRABD1, MT1H, PSG11, NAT16, ZNF33A, LCE2D, PLSCR2, ZNF723, SSX3, NPIPA2, FAM90A13, PCDHB13, PGA4, LCE5A, SLC22A11, POTEA, GOLGA6L9, PSG1, ANKRD36C, ZNF214, ZNF837, ZNF776, KRT37, IGFL4, BTN3A1, CST2, GYPB, KRTAP20-1, CCZ1B, LOC124905628, GPR42, ZNF547, ZNF727, ZNF823, TP53AIP1, ZNF695, LOC124905624, KRTAP9-9, RBMXL1, NPIPA3, ZNF843, GOLGA8T, POMZP3, ZNF519, PCDHB9, GOLGA8O, LOC124909306, KIR3DL1, LOC124907501, CYP2C19, ZNF229, OPN1MW2, ZNG1F, CELA2B, GPR148, TAS2R50, ANKRD62, SSX1, ANKRD36, ZNF616, ZNF491, PCDHA8, CYP2D7, ZNF225, LOC124909330, ZNF610, FAM90A12, TP53TG3C, RBMY1F, GPHRA, TRIM49D1, EIF5AL1, TBC1D28, ZNF136, ZNF43, DAZ4, SPDYE2B, FOXD4L6, ZNF442, ZNF417, NPIPB7, LOC124908979, NAIP, LGALS9B, ZC3H11B, APOBEC3A, ZNF208, LILRB4, TRIM49B, DEFB104B, REG1B, ZNF121, CDY1, GLYATL1, ZNF559-ZNF177, APOL5, CDK11A, RNASE3, DEFB103B, LOC124905626, SFTPA2, FAM156A, PRH1-TAS2R14, POLR2J2, RTL10, ZNF765, PRR20C, ZNF69, ANKRD20A1, GOLGA8B, ALG10B, ASAH2B, KRTAP4-9, TP53TG3, CKMT1B, TNFRSF10C, KIR3DS1, GSTM5, CNPY3-GNMT, ZNF813, SLC25A52, CT47A8, TAS2R33, ZNF429, ZNF468, KRTAP19-8, TAF1L, CYP2A7, CT47A5, CSH2, KRTAP10-2, MRGPRX1, VCX3B, TCP10L, ANXA8L1, CT45A9, KRTAP23-1, PEDS1-UBE2V1, ZNF860, KRTAP10-5, APOBEC3F, CNTNAP3C, SPDYE14, ADH1B, XKR3, GBP3, LIMS3, CT45A10, DAOA, ZNF562, GOLGA8S, TAS2R5, CYP4A22, PYDC1, PSG3, STH, TSPY10, ZNF722, LYNX1-SLURP2, SPRR2B, EBLN2, TRIM64C, HTN1, CYP2C8, PSG6, KLRC4-KLRK1, HPR, ZNF766, NPY4R2, CT47A12, MYEOV, FAM90A14, DEFB132, CYP3A7, KLRF2, ZNF578, RIMBP3C, LIMS4, H2AC15, TAS2R46, CT47A10, RBMY1A1, ZNF669, DEFB107B, TLCD4-RWDD3, ANKRD30B, CXorf51B, HMHB1, ZNG1A, TVP23C, GOLGA6L7, ZNF808, STEAP1B, LOC128966647, KIR2DS2, SEC14L6, FAM90A19, CT47A3, LOC107987423, METTL2B, ZNF844, ABCA10, SIGLEC6, UTP14C, FAM90A24, ZNF267, RFPL3, CYP3A7-CYP3A51P, PRR20E, SLC22A25, LILRA1, ZNF540, CYP27C1, NPIPB4, NPIPB8, FCGR3B, AGAP9, AKR7A3, LOC124905620, VCX3A, SLFN12L, DEFB106A, RAET1G, KRT6C, NUTM2G, NOTCH2NLC, ZNF816-ZNF321P, ZNF600, GOLGA6L26, PSG7, SULT1A2, CD8B2, FCGR2C, RBAK-RBAKDN, SCYGR2, GUCA1ANB-GUCA1A, CFHR5, TAS2R36, KCNJ18, ARL17A, ORM2, LOC124909197, ZNF138, ZNF586, TRIM51, LOC102725035, ZNF726, RNF113B, NOTCH2NLA, VCX2, FAM90A11, TAS2R45, ZNF431, H4C7, ERVH48-1, NDUFC2-KCTD14, KRTAP5-7, ATXN3L, ZNF729, APOBEC3G, ZNF705G, H2AC7, SLFN12, FAM90A18, INSL4, CENPS-CORT, ZNF460, MT1M, BTN3A2, FAM246B, SULT1A3, ZNF439, CDRT15L2, SPRR1B, ZNF785, DDX60L, KRTAP4-16, ZNF571, CHST5, KRTAP12-3, TAS2R8, TRIM49C, ARHGAP11B, DCAF4L2, LOC112268080, ZSCAN32, GOLGA8Q, CLC, CCL4L1, C1QTNF9B, ZNF587B, SLC35G5, ZNF230, ZNF66, CCL13, PRKACG, KRTAP5-9, GIMAP1-GIMAP5, ZNF816, CT47A9, RAB40AL, KRTAP19-2, LOC100996709, CST4, CEACAM6, LOC124909294, LILRA2, ZNF738, DCAF8L1, ZNF222, PSG4, ANKRD36B, NPIPB6, ZNF195, TSPY8, RBMXL3, TVP23C-CDRT4, TINCR, SSX5, LOC124909329, GOLGA6D, SLC35G4, TSPY3, ZNF266, LOC124909320, PSORS1C1, ZNF625, CT47A6, KIF4B, FAM90A17, ZNF90, POU5F1B, CHRFAM7A, TPRX1, AKR1C2, PBOV1, ZNF497, ZNF880, LOC124908988, ZNF589, CNTNAP3B, ZNF141, ZNF888, ZNF93, ERV3-1-ZNF117, C8orf44-SGK3, UGT2B10, ZSCAN5A, ZNF675, ZNF620, CST1, CCL3L3, FUT5, ZNF730, SLC35G6, ZNF418, KRABD2, ACSM6, GOLGA8R, LOC124905482, BTNL3, ZNF852, ERVFRD-1, ZNF763, CYP4Z1, KRTAP9-6, SPDYE16, LILRB1, ZNF485, DGCR6, TRIM48, GOLGA8H, EOLA2, KRTAP9-8, ZNF224, MICA, FAM90A20, APOL1, CT45A3, GOLGA8M, TAS2R31, ZNF718, TAS2R19, MT1B, OXCT2, MUC8, ZNF506, ZXDA, SCYGR1, NPIPA5, PRR20A, ZNF736, LOC102724250, KRABD5, PYDC2, OCM2, ZNF486, LOC128966599, KDM4F, KRTAP10-9, ZNF83, APOBEC3C, CASP5, ZNF585B, IGFL2, LOC128966656, DHRS4L2, SLCO1B1, CCL7, ZNF560, ZNF682, LOC100288966, CCDC169-SOHLH2, GOLGA8K, GRAPL, LOC124909305, SCGB2B2, SRGAP2B, NPIPB11, CALML6, CLPSL1, DEFA1, PLGLB1, PSG9, LOC124908980, PRAMEF1, ZNF875, SPACA5B, ZNF443, ALG1L2, RNF175, KHDC1L, ZNF714, TRIM49, SPDYE10, KRTAP10-6, NLRP14, ACTR3C, CDY2A, INS-IGF2, GOLGA6L19, ARPC4-TTLL3, ZNF534, IGFL1, RAET1L, AGAP5, KRT38, ZNF92, FAM90A9, GOLGA8N, ZNF490, CT45A1, ZNF273, DEFB106B, VHLL, LGALS9C, RPSA2, KRTAP20-4, SCGB1C2, DAZ3, SIRPG, ZNF44, AKR7L, ZNF627, ZNF708, LOC124906757, KIR2DS1, MAS1L, CT45A8, VN1R2, SPATA31D4, REG1A, NANOGP8, FAM90A26, RBMY1B, FOXD4L4, SPDYE15, ZNF670, TGIF2LY, ZNF337, KRTAP10-10, GMCL2, TEX13D, TSPY9, VCF2, TPTEP2-CSNK1E, APOBEC3H, LOC124905618, AMY1B, SRGAP2C, PABPC3, LOC124905615, ALPP, LOC102724200, SCYGR3, ERV3-1, DEFA5, TSPY2, ZNF681, CT47A4, LOC124905629, F8A3, CYP4F11, AGAP4, BTN2A1, CCL4L2, KRTAP4-11, CD1C, KIR2DS4, HCAR3, ZNF716, TUBB8, CFC1, PNMA6A, FAM90A22, ZNF433, ZNF99, LAIR2, GOLGA6B, RFPL4AL1, DAZ1, ARMS2, LCE2C, GH2, NBPF3, ASDURF, RFPL1, PSG2, MT1HL1, CLEC18B, CBLL2, PGBD4, APOBEC3D, HTR3D, GOLGA6L6, KIR3DL2, MRGPRX3, ZNF117, KRTAP19-1, ZNF14, BUB1B-PAK6, UGT1A8, LOC124909332, CDC14C, KIR3DL3, SPDYE6, KIR2DL1, KRTAP4-2, RIMBP3B, NOTCH2NLR, NBPF19, TRIM43B, LOC124909093, TNFRSF10D, ZNF285, SPDYE5, CT45A2, ZNF735, PCDHB12, ANKRD18A, ANKRD18B, ZNF528, DUX4, KRTAP2-2, GOLGA8F, ZNF492, ZNF660-ZNF197, TNFAIP8L2-SCNM1, BLID, LOC124903496, TSPY4, SSX4B, KRTAP9-1, CT47A11, XCL2, ZNF563, CDY2B, ZNF415, CYP4F8, SLC22A24, CRIPTO3, KDM4E, ZNF557, ZNF765-ZNF761, ZNF717, SPDYE8, ULBP2, GOLGA6L10, AQP7B, PSG5, SPDYE13, ZNF253, LOC124909015, ZNF57, CCL18, CT45A6, ZNF728, VCX, ZNF80, ZNF679, GOLGA6L24, ZNF324B, LOC124905627, ZNF611, ZNF721, RPEL1, IFI27L1, MUC22, FAM90A16, KIR2DL2, ZDHHC11B, CLEC10A, ZNF124, HBD, PCDH11Y, CT45A5, LILRA4, CSNK1A1L, MT1G, KRTAP20-3, ZNF487, ZNF254, GOLGA8A, SLX1B, AMY1A, OXER1, KRTAP4-4, KIR2DS3, ZNF552, LILRB2, SCYGR10, DCAF4L1, LOC100533997, ZNF20, CARD16, TRIM49D2, RBMY1C, PGA3, ZNF595, PRH2, C11orf21, SPDYE18, CYP3A43, FAM47B, ZNF705B, CLEC18C, DHFR2, PGBD3, LOC124905617, FAM90A5, ZNF664-RFLNA, ZNG1B, PCDHB8, ZNF749, MMP26, SPATA31C2, TAS2R43, TAS2R30, ZNF517, TRIM64B, RLN2, LOC124905621, APOL4, SLCO1B3-SLCO1B7, ZNF732, CSH1, MS4A6E, DUS4L-BCAP29, KRTAP25-1, LOC124905616, GOLGA6L4, CD300LD, HTN3, ZNF441, BOLA2B, CEACAM3, CLEC6A, ST20-MTHFS, CYP2A13, LOC130160541, LOC124905625, ULBP3, PLGLB2, FOXD4L3, SIGLEC12, DEFB105B, RHOXF2B, ZNF543, USP17L3, FAM9A, AGAP6, ZNF559, NUTM2A, TFDP3, RNASE8, GOLGA8J, CELA3A, DEFA6, FAM90A7, SPDYE2, RBMY1E, NXPE1, ZNF511-PRAP1, KRTAP22-2, USP6, KRTAP10-4, DNAJC25-GNG10, UGT1A4, SLC22A31, SIGLEC16, ZNF28, DUX1, PRSS1, ELOA2, TSPY1, ZNF676, SPATA31A3, LOC124905623, ZNF626, SSX2, ZNF155, ZNF701, RAB6C, SCGB2A1, ZNF320, PRDM7, ZNF480, KLK2, CYP4F12, FAM90A3, LOC124905613, FAM90A15, LOC124908981, ZNF257, ZNF221, PGAM4, ZNF878, URGCP-MRPS24, FAM156B, GPR78, CT47A1, NBPF10, PYHIN1, NACA2, CST9, KIR2DL3, TPD52-MRPS28, ETDB, FAM25C, RBMY1D, TRIM6-TRIM34, LACRT, CSHL1, ARSH, ZNF724, LILRA3, KIR2DL5B, BTNL8, RAB40A, H2AC8, PRR23D2, MT1X, LOC124905614, ZNF343, DEFA1B, LGALS14, LOC124909084, POLR2J3, ARHGEF35, NLRP2B, ZNF836, ZSCAN5C, CT47A7, LOC124905619, KLK3, LILRB5, ANKRD30A, ZNF705D, DAZ2, CST5, FAM90A8, PRR4, FAM90A23, GLUD2, GOLGA6A, SUPT20HL1, ZNF778, ZNF107, ATAD3C, LOC102724428, CEACAM7, TAS2R13, KLF18, SLC2A14, GSTM2, PRAC1, PRAC2, ZNG1E, GOLGA6L25, TIMM23B, ZNF780A, NUTM2E, VCY1B, MCTS2, KLLN, ZNF747, ZNF440, CCDC144A, CFHR4, PSG8, ZNF678, MT1F, CYP3A5, GOLGA6L2, CLEC4C, NPIPB9, KRTAP2-1, LDHAL6A, DEFB4B, ZNF587, ANP32D, SLFN13, VCY, KRTAP19-3, SCYGR7, GLYATL1B, ARL17B, UGT2B7, ZNF737, TDRD15, PRAMEF9, CEACAM8, KRTAP10-1, EVPLL, SMIM21, CYP3A4, SPDYE17, DEFA3, SPDYE3, SPDYE21, CYP2A6, GOLGA8G, TRIM73, ZNF573, LOC124907502, NOTCH2NLB, CLEC2A, CEACAM4, ZNF30, PF4V1, LPA, KRTAP10-11, C1orf210, CT47A2, ZNF284, PRR20D, TP53TG3B, SPATA31D3, ETDC, CTAGE1, ZNF100, SPDYE11, UGT1A5, KRTAP21-3, FCRL2, GOLGA6L1, LOC124909317, ZNF302, ZNF101, MICOS10-NBL1, LOC107984156, ZNF479, ZNF841, KRTAP4-12, MRGPRX4, C1GALT1C1L, CARD18, LINC02210-CRHR1, AMY1C, ZNF845, ZNF19, LOC100653133, ZNF416, TRIM74, ANKRD30BL, KRTAP4-6, AQP12A, SCGB1D4, KRTAP4-3, SPRR2F, LOC124909318, FAM246A, PAGE1, ZNF98, LY75-CD302, ZC3H11C, ZNF556, LOC124906716, GYPE, ZNF223, LOC124901354, FUT6, ZNF500, H2AC13, CT45A7

Column: 12864_2025_12388_MOESM10_ESM.xlsx-Total_Protein_TP-598_common_elements_in_Pig_and_Human_1_0_1_orthologs
Genes (583): IFNAR2-IL10RB, NCR2, KRTAP4-8, ZNF345, GUCY2D, PRTFDC1, DBF4B, P2RY8, PPAN-P2RY11, DEFB121, RNASE7, SIRPD, ZNF599, AKR1C1, SRY, MCHR2, CFHR2, GLYATL2, GLI4, TCL1B, HHLA2, MIURF, ZNF233, AQP1, ZNF391, BCAS4, ZNF705A, LOC124909293, CCL3L1, ZNF79, H4C12, KRTAP5-10, PNPLA4, PCDHB15, STATH, DEFB108B, RBMY1J, HSFX2, GNRH2, FAM111B, KRTAP1-3, ZNF709, NLRP13, ZNF572, CYP4F2, CR1, CT83, ZNF782, KRTAP19-7, ZFY, S100A2, AKR1C3, DIRAS3, APOL3, LCE7A, MUC3A, NUTM2F, KRTAP21-2, GVQW3, ZNF550, ZNF211, ZNF783, KRTAP5-8, SLC25A6, MS4A6A, SHOX, PARP15, TAS2R9, IL17REL, ZNF530, C2orf15, IGSF22, NLRP7, ZNF772, SH2D3A, ZNF197, OPN1LW, C10orf95, PRR23E, BORCS8-MEF2B, LOC400499, SCGB1D1, ZNF17, KRTAP1-1, SPDYC, ZNF234, UBE2NL, NBPF6, ZNF658, ZNF74, KRTAP22-1, CLEC2D, LCNL1, RPL36A-HNRNPH2, ATP5MJ, HERC5, IL37, ZNF268, GRK7, FAM246C, AKAP17A, TNFRSF10A, CASP10, ZNF70, SSX4, ABCC11, KRTAP5-11, ZNF227, ZNF570, TRIM4, ZNF461, VSTM1, KRTAP12-2, ZNF773, KRTAP6-2, ZSCAN31, CD1E, VNN2, ZNF615, ZNF696, SMIM42, ZNF280A, MOGAT3, DUXA, C19orf73, PEAK3, ZNF614, CCL23, ZSCAN16, ZNF607, TMSB4Y, ZNF546, ZNF577, C17orf113, LOC107987425, HTR1E, DEFB105A, AQP10, THAP8, SLC2A11, SPATA31A6, KRTAP13-3, ISY1-RAB43, ZNF883, ZNF304, TP53I3, CYP2C18, MGAM2, VN1R1, ANGPTL5, ZNF133, CALHM3, ZNF502, CLEC2B, THAP6, ZNF549, ADIRF, SLC22A10, TSPAN19, DEFB131A, CKLF-CMTM1, SMIM28, ZNF593OS, ZNF300, KRTAP1-4, PAGE2B, TCN1, H2AC11, ZNF529, PLEKHG4B, CLEC17A, CT55, CXorf49B, SLC25A2, CT47B1, ZNF835, ZNF283, KRTAP19-5, ZNF226, TLR10, H2BC5, GK3, ABCA3, RTP5, HSPE1-MOB4, THAP5, BOLA2-SMG1P6, ZNF684, KRTAP21-1, ZNF333, CCL16, ZNF132, HSFX4, ZNF619, NT5C1B-RDH14, TRIM39-RPP21, PAGE5, CEACAM21, MYL5, IL32, SIRPB2, MAP1LC3C, MLNR, DEFB110, POC1B-GALNT4, ZFP69B, SLFN11, POM121C, PAEP, ZNF350, ZNF713, ZNF814, P3R3URF-PIK3R3, MPV17L-BMERB1, RNF103-CHMP3, KRTAP13-4, ZNF792, PCDHA12, IFNW1, CCDC74B, C2orf92, ZHX1-C8orf76, SUMO4, GET1-SH3BGR, IFNL1, EFNA4-EFNA3, CORO7-PAM16, ACSM2A, ZNF331, KRTAP2-4, ZNF71, IGLL5, CXorf49, DEPDC4, CD58, NANOGNB, ETV7, CD1A, MZT2B, TNFRSF6B, ZNF891, ANOS1, A2ML1, STIMATE-MUSTN1, ZNF853, MUC7, KLRF1, DEFB107A, FBN3, SPADH, PHOSPHO2-KLHL23, PLAAT4, ZNF385D, ATP5MF-PTCD1, GARIN6, SCNN1D, UPK3BL2, ATF7-NPFF, FCRL3, ZNF135, S100A12, KRTAP6-1, TIGD1, DEFB124, KRTAP13-2, ARSL, P2RY11, COMMD3-BMI1, FMC1-LUC7L2, RHOXF2, ZNF347, ZNF677, CHURC1-FNTB, LOC112267897, H2AC16, C4BPA, CBY3, LY6L, DEFB116, SAMD9, KRTAP10-7, PRR5-ARHGAP8, ZNF624, GYG2, TARP, CTSV, TDRD10, HTR3C, H2AC17, KRTAP9-2, DUXB, NOX5, MXRA5, LOC128706665, NCR3, WFDC10B, ZNF91, RNASE2, ZNF862, ARPIN-AP3S2, ZNF396, ZNF177, ZNF613, MTMR8, ZNF514, ITLN2, KRTAP4-5, SLC22A9, CYP4F3, CTRB2, KRTAP9-7, ADA2, FRMD1, ZNF527, ZNF548, ZNF232, DCAF16, TAS2R16, SAMD4B, ZNF33B, GCNA, LILRA6, DEFB127, KRTAP4-1, PCDHB11, HSFX1, KRTAP5-6, ACSM2B, ZNF699, TSPAN16, ARSF, CD300H, FCGR2A, SPIN2A, ZNF555, TBCEL-TECTA, ZNF665, ANHX, ZNF582, UBE2D2, ZNF157, ZNF37A, C4BPB, GPATCH1, KRTAP5-2, CLIC2, DDX53, HSFX3, LCE1D, ZNF594, ZNF501, PAGE4, ZNF581, ZNF585A, CFAP92, DEFB4A, MLN, CST11, ZNF484, SMCP, LY6G6F-LY6G6D, ZBED8, ZNF165, FAM47E-STBD1, TPTE2, ZNF649, NLRP8, SULT1C4, ZNF81, SLC2A4RG, MT2A, SCAND3, CXorf51A, TGIF2-RAB5IF, KIR2DL5A, ZNF75A, CLDN25, ARSD, GZMM, SP140L, ZNF140, FPGT-TNNI3K, KRTAP20-2, ZNF790, LOC101059915, ZNF584, ZNF45, GZMH, EPPIN-WFDC6, LCE4A, LGALS13, SCGB2A2, ZNF789, GNLY, RIPPLY2-CYB5R4, ZNF805, ZNF16, ZNF114, TSC22D4-C7ORF61, TAS2R7, AZU1, DHRS12, ADGRE2, SAA2-SAA4, KRTAP6-3, NLRP11, FCRL4, ZNF10, ZBED1, AKR1C8, AMY2A, LRRC61, CHI3L2, CSN1S1, ZNF404, RAX2, UGT1A3, IFNL4, VPS39, FXYD6-FXYD2, FAAH2, DEFB112, STK17A, PRAMEF15, CXCL8, ZNF621, ZNF34, ZNF77, ZNF425, COL21A1, PRAMEF27, SCYGR6, ARHGAP11A-SCG5, GIMAP2, CIMIP3, LCE1E, KRABD4, APOBEC3B, CCL26, VENTX, MNDA, ZIM2, ZNF554, ZNF850, DPRX, TMIGD2, GSTA3, CLCA2, SPIN2B, RBM23, DEFB136, LOC100996750, KRTAP9-3, KRTAP5-5, ZNF576, SIGLEC8, LOC647264, HTR3E, CYP2B6, GSDMB, ZNF567, ZNF200, CARD8, ZNF181, SCYGR8, IL26, ARGFX, FOXD4L1, RNF227, DEFB134, SCYGR4, ICAM3, DEFB114, ZNF134, S100A7, PCDHB10, VN1R4, ZNF470, GBA3, TRIM64, ZNF311, FUT3, ZNF793, ADGRD2, MLDHR, SIGLEC11, ZBED2, ZNF256, ZNF84, FCGR3A, ZACN, CYP4A11, AMELY, KRTAP10-8, CYP2J2, CD1B, NEDD8-MDP1, TRIM77, PMF1-BGLAP, ZNF774, CLEC19A, SPRR2G, LIPJ, ZNF596, ZNF215, CD1D, SCD5, DEFB104A, ADGRE3, NPAP1, PI3, IFIT5, KRTAP5-3, KIF25, CCNI2, PNLIPRP3, CCL14, BCL2L2-PABPN1, NT5DC4, SLCO6A1, ZNF662, ZNF829, H2AC6, ZNF630, MYO18A, ZNF544, ZNF274, GPR32, PRAME, MRE11, RHCE, H2AC12, ZNF671, RBP5, LCE2B, NPBWR2, ZNF26, TMED7-TICAM2, SLCO1A2, ZNF235, THAP9, RPL17-C18orf32, ZNF75D, ERAP2, LOC124906765, ZNF41, BIVM-ERCC5, GPR75-ASB3, ZFP41, ABHD14A-ACY1, MSANTD3-TMEFF1, ZNF23, KRTAP12-1, CDK3, ZNF432, ZNF264, ZSCAN23, ADM5, ZNF565, KRTAP9-4, APOL2, MYL11, KRTAP10-12, DEFB113, SPEGNB, ZNF154, ZNF564, SMIM10, ZBED5, KRTAP4-7, FCAR, LCE2A, ZNF674, ZBED11, ENOSF1, IFI6, ABCF2-H2BK1, LGALS7B, CXCL6, SIGLEC14, RPS10-NUDT3, H2AC1, EYS
